Paper: PMC12054822 (part 1 of 2)
Source: Rummagene, which extracts columns of genes from supplementary tables. Genes are given as human symbols even where the study used another organism, and not in the table's order.

Column: pnas.2415425122.sd01.xlsx-B_10X_CS21-23_NE_markers-gene
Genes (1114): KCNH7 KLHL1 HECTD2 CUX2 OSBPL8 LRP1B UNC79 H2AZ1 KALRN CAMKMT STOX2 VEPH1 POU3F3 ADGRV1 WNT7B SKOR2 PHACTR2 MRC2 ACSS1 GPC2 LPP SRSF7 NOTCH2 MAP2 B3GALT5 SPON1 HSPH1 DMD PLXNA4 GABRB3 FRMD4B SPATA6 COL11A1 TERF2IP MGAT4C EBF2 MECOM NUP93 RAB8B RBM25 CACNA2D3 SERTAD4 KLHL25 OTUD7B SLC35F3 CD200 RAB3C GAPDH MEIS1 SLC35F4 ANK2 KCTD1 PHF14 DCX KAT2B LHX1 FTH1 CDYL PHACTR1 ETV6 CNTNAP4 PHF21B CELF4 BMPR1B FABP7 RFTN2 ELP4 PLXNA2 SLC8A1 SYN3 ACTL6B SEPTIN11 TUBB PTPN13 RUNX1T1 ZFP36L2 FBXL17 FAT1 KCNK10 HES1 TXNRD1 XYLT1 CDH13 DLG1 KHDRBS1 RNF180 TBL1X MACO1 TNRC6A KIF26B FOXN3 ADAM22 ZEB2 NNAT SNAP25 PPM1E AJAP1 TRAK1 FBXL7 PELI1 ELAVL3 HS3ST5 AGO3 ADAMTSL1 IGF2BP2 ANKRD11 BCKDHB CACNA1C TIAM1 HYDIN PLPP3 GPATCH8 HMGA2 SRBD1 CDH20 PACRG FAM13C PTPRA CMSS1 MCC TIMP3 PLP1 FAM171A1 MARCHF1 KCND2 PAM SETD2 SUGCT SLCO5A1 RIMS2 PDE9A PLEKHG1 CREB5 INTU SOX4 TRIM2 CXADR NEDD4 FRMD5 EVI5 SCG3 SORCS2 ATP1B3 TNS1 ELAVL4 VEZT REEP1 DDAH1 TXNDC16 CADPS SLC1A3 PTCH1 RPS13 AHI1 SLC25A12 CCND1 KLF7 SGCD RGS20 SDK2 LRMDA SMOC1 SH3D19 ADCY1 NEGR1 MDGA1 GFRA1 SHROOM3 ZHX2 KLHL23 WWC2 SH3KBP1 IL1RAPL2 ZIC2 DYNC1I2 JARID2 CNTNAP5 TSPAN18 CDH10 NCAM1 SSH2 BCL2 GRIK2 KLHL24 SAMD4A NRSN1 NEXMIF HDGFL3 PRKAA2 CHD2 HIP1 ARHGAP26 DIXDC1 XPO1 CRISPLD1 ANKFN1 UACA DIP2B ELMO1 PRKG1 ADK CDK14 ANKRD6 GPR137C IL1RAPL1 BAZ2B RALGPS2 BEND7 CADM2 NECTIN3 CDC14B USP15 FOXP2 NFASC CLYBL DYNC2I1 GRM3 TRIM36 MYO10 KIRREL3 SORL1 GPC5 CTNNA1 MYO1E JAZF1 SPIDR CAMK2D MAP3K13 RBFOX3 SPAG9 TAF4B TBL1XR1 AK4 FAM13A WWTR1 ADARB2 DIP2C NTM CNTN1 BCAR3 VAV2 SEZ6L PBX1 GLI2 PSD3 SIPA1L1 ATP8A2 AP3B1 EZH2 DTNB NRXN3 NCOA1 TBC1D5 ASIC2 SH3GL3 PMEPA1 CDK6 CUX1 CNTNAP2 ZNF438 FGFBP3 CSMD1 ROBO2 FDFT1 MARCKS NAV2 BCAN TTC28 NETO2 GNAI2 AASS MYO1D FUT8 RAPH1 PNISR HERC1 CDC42EP4 TOX ST8SIA1 PTPRO EPS15 TTYH2 KSR2 FNBP1L NXPH1 RNF24 NFIA GRIN2A SHC3 RPS4X SLIT2 LSAMP MAP1B NOX4 MCAM DPH6 GLI3 SLC6A9 RREB1 ERBIN JAG1 PIK3C2B TTYH3 HEY2 EML5 ST8SIA4 CHST3 CRLF3 DENND2A TFAP2B IP6K2 ARIH1 YWHAQ SEMA3A WDPCP CA10 FGFR2 NALF1 NCOR2 FGFR3 UCHL1 CTIF GULP1 MKLN1 NELL2 TBC1D1 STK39 SND1 NHS RPL3 HS6ST3 NTN1 LHFPL3 GALNTL6 PAFAH1B3 RTF1 NOL4 GHR MSMO1 RFX4 PAK5 ST18 RPL24 ERI3 IQCJ-SCHIP1 RNF130 DTNA ANKS1B SNCAIP IGDCC3 DDX5 CXCR4 GRM1 ODC1 UNCX SGSM1 LRP6 ZNF69 NOTCH3 EPC1 NHSL1 NPAS3 CXXC4 EPB41L1 NRG1 RUNDC3B RALGPS1 RPL18 IQGAP2 NEK6 THSD4 ARID5B NSG2 SLC22A15 MOK KANSL1 ATP9B RNF150 KLHL13 MBNL2 RBMS2 FLRT2 WAC FMN2 EEPD1 NDST3 ZMIZ1 NFIX HECTD4 CA8 NELL1 PHC2 KAZN RASGEF1B SORBS1 GNG12 GPCPD1 BARD1 RFX2 NOS1AP HS6ST2 AKT3 SYNE1 FAT4 SLC4A10 GPM6A RPS19 GDAP1 CHD3 ACAT2 GOLGA4 SCN3A ANKRD44 DNAH7 TMEFF2 PLCE1 NCKAP1 NXN EPB41 SORCS3 PCDH15 CPEB4 HIVEP2 DENND2B CNN3 TTYH1 NOTCH1 GRIK4 XPR1 PUM1 CNTLN P4HA1 STK33 GOLM1 ZNF827 ZNF608 RORA TRIM9 HLTF RGMA YAP1 SYT16 SPATS2 KDM1A RPS14 THSD7A WWOX H3-3B SOX6 CDC73 PEX5L LIFR TENM2 ERC2 INA MTFR1 GLRA2 NKTR STK3 SEMA6D ENOX1 TENM4 ABI1 CCSER1 CACNA1B RIMS1 SUCLG2 PTK2 EBF3 DGKI SH3BGRL STXBP5L PPP3CA DCLK1 TNRC6C WIPF2 CTTNBP2 NSG1 MAP7 ZNF385D ARNT2 DAB1 DNER RBFOX1 SYN2 ANOS1 TIMM23B SGCZ ATP8A1 SLIT1 NEO1 UBL3 SMOC2 ABHD3 ELAVL2 LHFPL6 ABAT GPR173 NTRK3 ZNF536 MAP4K4 FSTL5 SPATS2L HSP90AB1 VAV3 SPOCK3 CD24 NAV3 CTNNB1 WDR35 MXI1 FHIT OLFM3 MN1 SH3BP5 RAD51B FSTL1 KMT5B RGS17 GAREM1 TMEM131 PCLO RB1 FGFR1 SORBS2 DYRK1A CTNNA2 TMSB10 ATRNL1 NUP160 DPYSL2 LAMA1 RALYL ARL17B MYT1 CDON BMP7 GRID2 LRRN2 RERE HECW1 PLCH1 ANO4 SQLE PDLIM3 ABCA1 ADAMTS6 NADK2 USP25 ZNF804B DYNC2H1 TRAM2 HIBCH LINGO2 RGMB LRRTM4 ULK4 CD99 BICDL1 WRN MARCKSL1 KIAA0319L USP6NL GRIK3 ZBTB46 ITGB5 PRKAR2B ZMAT1 FARS2 NLGN1 TJP1 RPS6 PDE4DIP ATXN1 TNPO1 ADAMTS12 C2CD5 HIVEP3 ARHGAP32 CAMK4 ZNF423 ZFP36L1 VGLL4 CRB2 SCN1A PDE3A ALK ATE1 HNRNPDL WDR49 ZFHX3 ESRRB IFT88 ATP1B1 DACH1 RHBDL3 MTUS2 MAML2 MAPK8 MASP1 SOX9 PTPRG VPS54 PKIA MTR ESRRG MYCBP2 KAT6A ITSN1 DNM3 RDX PRTG ZNF738 LRP5 FAM110B DHX32 CDH2 TET1 CGGBP1 SALL3 CSTPP1 PARD3 RPL30 GAP43 GPM6B EDIL3 ZNF804A KIF13A HS6ST1 UNC5C GPBP1L1 FNDC3A SYNDIG1 JAM2 CCDC146 LRRC4C BCLAF1 CACNA1A HDAC4 NSMCE2 RPL6 NR2F2 HMGN1 AFAP1 SPRY1 ERCC6L2 ADGRA3 EXOC4 GPC4 IGF2BP3 KLHDC8A CNTN4 RPL15 EEF1A1 SYT14 DNMT3B VPS37B TLE1 MTA3 DYNC1LI1 TFAP2A PDIA5 CBLB EPHA5 SCD5 CADM1 NRXN1 CARMIL1 PTPRD CECR2 GREM2 MAST4 ARHGEF9 RBPJ RPS27A CHST11 SENP7 NEK7 INVS APLP1 AKAP13 LRRC7 EVL PRKN IMMP2L PLAGL1 PDXDC1 PPM1L CERS6 SMAD3 PGM2L1 HIP1R KIF5A MAMLD1 CDH12 PLAG1 ENTREP2 DSCAM CMIP DHRSX DLL1 ZNF518A SAMD5 PRELID2 CRYBG3 SH3PXD2B TCF7L1 KHDRBS3 NRG3 EIF1 ZFHX4 AUTS2 SVOP MDFIC ARFGEF3 AFDN ACTB GSE1 SCAF11 TSC22D1 COG5 ADCYAP1R1 CCSER2 MT-CO1 TMEM163 THSD7B EDNRB PAX3 FNDC3B MTMR7 FCHSD2 PHYHIPL SYT1 EFNA5 BASP1 PDE1B SNX25 SAT1 DSCAML1 TENM3 RCAN2 SESN3 PTN CD47 NAV1 RPL14 LIPG IGSF11 RNF220 PAX5 UST CFAP44 NMNAT2 SOX2 DOK6 TMEM132C MED12L QKI NIN SGMS1 PRRC2C PARD3B RAB11FIP3 BABAM2 MAST1 APOO PTAR1 ROBO1 CYP26B1 GAD2 SCG5 ZBTB18 EPHA6 IL7 ENPP2 FIGN PHLPP1 AFF2 DST NKD1 SOBP SOX5 PLXDC2 BICD1 BCL11A PLOD2 ZFAND6 MDGA2 HMGCR TNS3 AGTPBP1 KCND3 RNF216 APBA1 PCGF5 ROR1 GRIN2B XKR4 TRERF1 NKAIN2 NCALD UTRN AGBL1 TEX9 SRCIN1 VIM ROBO3 CFAP54 SRRM3 PGM5 ENOSF1 COMMD10 NFIB MLC1 GNAO1 ANK3 PTPRT PTMS CHD7 TRPM3 MSI2 RAB11A DPP6 CA12 ABTB2 CELF5 MEGF10 VCL COL4A5 ARHGAP5 KIZ CLSTN2 CRB1 DARS1 PALLD CTNNA3 RFX3 MID1 PLCB4 SPIRE1 HS3ST3A1 ITGB8 CALD1 MAP6 TCF4 SLC38A1 FOXK1 BBX WSCD1 SH3RF1 SSBP2 JPH4 LRP2 UBASH3B OPCML MPDZ POU2F2 PTPN14 EPHA3 HIF3A HMGCS1 FBXL2 GLIS3 ATXN10 DLGAP1 WWC1 SPRED1 ARID1B DCC PON2 NF1 TNRC18 PALS1 NFE2L2 DNAJA1 SOX11 FGD6 GLCE RAB31 DYNC1H1 RAPGEF5 BTG1 PHACTR3 VPS13C ADGRB3 ST6GALNAC5 TMEM117 RIPOR2 NUBPL PRAG1 STXBP1 SNTG1 EXT1 SETBP1 UBE2E1 PTPRS APC2 TEAD1 ZNF609 OOEP LUZP2 SEMA5B LTBP1 ZEB1 FZD3 ASTN2 BZW2 CNTN5 ENOX2 PDZRN3 DUSP16 ID4 PDLIM5 NMNAT3 EPB41L4B SLC22A23 STMN1 PELI2 PTMA FUT9 GRIA1 ATXN7L1 COL19A1 PAWR LGR4 LARGE1 KIFAP3 AOPEP RPS6KA2 MAP2K6 PAX7 KCNN3 ZBTB20 KCNB2 NAALADL2 CPLANE1 HNRNPA2B1 GRAMD1B CTNND2 GLDC MIB1 CNPY1 TLK2 GRIA4 FGF13 MT-CO2 SOX13 LRIG1 LAMA4 MYT1L MSI1 NOVA1 DPYSL3 LHX5 KIF1B PCSK1N SH3BP4 SIPA1L2 NKAIN3 IGF2R ELFN1 STMN2 SRRM4 ASXL3 ATCAY DPYD CASK SDK1 HES4 SRGAP3 PCDH9 PPFIA2 NRP2 EBF1 MIDN HEG1 SGIP1 MAN2A1 PPP2R2B EPHA7 HDAC9 ARHGEF26 BPTF DOCK1 PDE4D DPP10 RBFOX2 RABGAP1 KCNQ3 ATP2B4 KLHL5 DOCK4 CLIP1 ALCAM CPEB3 RND3 PID1 GRIA2 NCKAP5 CBL CNTFR LIMCH1 ZNF638 CRMP1 ZNRF3 RPL10 TOX3 NHLH2 TTLL7 SLC44A5 PEA15 PODXL2 SULF1 ZDHHC21 RAI14 KHDRBS2 DENND5A ST7 SPOCK1 KIAA1958 CELSR1 CACNA2D1 KCNT2 PLCB1 TUBB2B CDHR3 MAPT SORCS1 RTN1 DTX4 MLLT11 MTMR4 RAPGEF2 SEPTIN6 TPT1 MAP4 NKAIN1 PCCA APBB2 ZCCHC7 ANXA2 TOM1L2 RASAL2 JMJD1C PTPRZ1 ILDR2 CNTN2 TRPS1 EIF4G3 H4C3 RPL11 BAIAP2 PPP6R3 KIDINS220 PCSK5 JPT1 FRY CACNA1E PREX1 OPHN1 RPL32 CHL1 HES5 LIN7A CACNB2 ZNRF1 RPS3 CHMP2B SCAPER CCDC14 PEAK1 LDLRAD3 RPS23 TCF7L2 PREX2 METTL15 RPS24 NES PLEKHG4B TNRC6B HSP90AA1 SECISBP2 SNAP91 GAD1 UNC5D BOC TUBA1A SFMBT2 ZNF821 PTPRN2 RPGR CACHD1 KSR1 CEP170 ACTG1 PRDM16 PBX3 COL27A1 MAGI3 NTRK2 TMEM232 AFF1 PTPN4 TDRD3 SLC4A8 WLS PDE1A FAT3 DKK3 ID2 LDB2 PDE4B EPHB2 SMPD3

Column: pnas.2415425122.sd01.xlsx-C_10X_CS21-23_all_markers-gene
Genes (1921): BNIP3 RAPGEF4 RGS17 MAP6 NPTN GPR173 OLFM3 ARHGAP5 DOCK3 FMN2 SEZ6 CSAD HES6 TRPC4 CACNG2 STMN1 TXNDC16 NCAPG MPPED2 PCDH7 SPTBN4 EZR DHX32 FCHSD2 CNTN5 NHS C14orf132 NRXN1 MAP1B SUGCT MEIS2 GOLGA8A ANGPTL1 JUN CDH10 CA10 DIXDC1 PIK3R1 B3GALT5 ATP9B ATP2B2 KCNIP4 CEP192 DPF3 TRAF3 SCAF11 REEP3 PTGER3 ADCY2 PARP4 SLC25A12 KREMEN1 FOXN3 ARPP21 LRP6 RAP1B LRRN1 KDM4B AKAP13 ST8SIA1 FAM13A STK33 MGAT4C KIF14 IFRD1 POLE2 ADGRL2 HMGN2 ZNF608 DNAH7 DACH1 UBL3 MPDZ CDH13 VAV2 WSB1 BPTF MDGA2 SMAD9 HSP90AA1 DHRSX ANK2 CEP83 NFIA ZNF423 SRCIN1 BCL11B MAPK10 SGCZ FZD3 PXDN LMX1B CTNNA3 ESR2 PDZRN3 FAM13C NUAK2 SPIDR SRSF10 TULP3 OPRM1 RPS8 DMBX1 XYLT1 RAB3C RNF130 ZNRF3 HS3ST3A1 APP SLC17A6 KCNQ1 MSI2 ARFGEF1 GABRA2 CREB5 SPATA17 KIF1B SASH1 WWOX PHF21B IMMP1L UNC79 UBA2 MYO16 BAZ1A IL17RA BUB1B IER5L DGKI UBE2E1 NRP2 CSGALNACT1 WDHD1 SCN1A CDKAL1 KHDRBS3 DEK HMGN1 ANGPT1 TTYH2 LRP2 ASCL1 LRRN2 NASP PEAK1 COPG2 COL19A1 RGMB DCX NYAP2 SOX6 SUMF1 KIF23 FHIT PIK3C2G FGFR3 LRCH1 IL1RAPL2 LRRN3 AGAP1 LIN7A WSCD2 FRS2 NELL1 ASXL1 RDX KLHL5 PBX1 DKK3 POLQ ETV1 ZFAND6 PIEZO2 SEZ6L MTR CD200 AGO3 MMS22L GK5 CNTN2 MED13L STUM TRPM3 NTNG1 PARP8 CXXC4 ILDR2 LDLRAD3 TMEFF2 PSME4 SGCE MLLT3 NAP1L1 EDIL3 PPM1D TLK2 RBPJ TMEM123 BABAM2 PLD5 MICAL1 MGAT5 PRKD1 CIT GNAI2 GPBP1L1 SYT4 CENPU EPS15 LHFPL2 GRIK3 PLCE1 PGAM1 NEK7 PDE4B WDFY3 KCTD1 NSRP1 HMGB2 ZNF532 SV2C DLGAP5 ADCYAP1R1 POLA2 ATP11A ZFP64 KCNQ3 SUZ12 ABTB2 NDC1 FRY NMD3 SGIP1 MED12L BCLAF1 AGPAT5 PTN PDIA5 NRG1 MBNL2 RAB6A PTCH1 LHFPL6 ST7 HES5 FAM168A FILIP1L LHX5 ATXN1 ANKRD30BL ZBTB20 MAML2 ARHGAP6 RPS6 COL4A2 PACRG CPLANE1 NUBPL FIGN BTBD3 RBMS2 LPGAT1 BCL11A GLCE GMDS LAMA3 STXBP3 ZNF83 TENM1 KCNH8 SMYD3 S100PBP CRIM1 KIF18B RALGPS2 MAML3 GLRA2 DDIT4 PHACTR3 KCNN2 CACNA1C PPFIA2 PARD3B ALKAL2 UBASH3B NCALD LRRTM4 SDK2 PMEPA1 CPEB3 CENPI UNC13B ITGB5 MAB21L1 RAD51B MEIS1 NEBL NAALADL2 H2AZ2 CNTNAP4 CRACD TNS3 SEMA5A GLI2 NRG3 KIRREL1 PRKCA SMAD3 CORO1C PDGFC GALNT17 TMEM178B ABCA5 FABP7 EPHA6 SAMD4A EIF4G3 TMEM132C CCDC92 DYNC2H1 DOCK2 CYP26B1 H1-3 FAM135A ANO6 SNAP91 SSBP2 ATP2B1 EPB41 PEX5L DDX5 MYO1E HEG1 AFG2A ID4 FEZ2 TGFBR1 C1orf21 DNA2 SEL1L3 ABLIM3 RAB8B NBEA TIMM23B MAGI2 RASAL2 SERINC5 CCDC146 C8orf34 ZFPM2 PHYHIPL RCAN2 MYO1B FNDC3A TPBG CPE ATP1B1 NDC80 HSP90AB1 ANKRD36 TUBA1C CDH8 CD36 PRTG SYN2 FBXL7 MYO6 BRCA1 VAV3 PTPN13 BACH2 ITSN1 LRRC49 DLGAP1 ARL17B ST6GAL2 HS3ST5 CHD7 NFE2L2 CCDC18 PRICKLE1 SMARCC1 PPP2R2B KLHDC10 CENPP SLC1A3 LRRFIP1 SYN3 ARSB KSR1 MBOAT2 VCL MARK1 CHEK2 HS6ST2 SPRY1 ITGB3BP BRINP1 ABHD3 LRRIQ1 DTNA SYT14 SOX2 CTBP2 SCN9A VPS37B IRX1 MSMO1 MACROD2 RYBP KIF24 GTSE1 SPAG9 SETD2 SGO2 CLYBL CDH4 CD99 SGK1 RFC1 ENOX2 KCNQ5 CAMK2D PRKG2 ATRNL1 GRIN2D EBF1 FYN ST18 LIMS1 NALCN TRIO BMPR1A DARS1 BRCA2 PPP3CA KCNK10 SYT16 SKA2 PNISR RHCG IQGAP1 AHI1 B3GAT1 ZNF292 POLA1 CEP112 PPP1R12A KIRREL2 LMX1A TFAP2B ENOX1 ACACA NCAM2 ATE1 HSPB1 NRSN1 CACNA1B IGDCC3 TENM3 SULF2 CLMP RGS7 FRMD4A HYDIN CHST3 PPP1R14C NALF1 DTX4 PTPRE ZEB1 FSTL4 CEP152 PELI2 CDKN1C KLHDC8A PDE3B TENM2 PTPRM SHPRH HMCN1 BASP1 H1-10 PRR11 CACNA1E NETO2 MIB1 MT-CO2 PARPBP CA12 APOLD1 METTL15 LRRC4C WLS SNTG2 LRFN5 SALL3 XRCC2 ATP1B3 TBC1D5 ZMIZ1 MCF2L2 KSR2 LHX1 DNM3 HECTD2 NEFM MAP2 ABI1 MIS18BP1 CCDC102B STXBP5L CDC14A USP6NL KALRN ADGRL1 AKAP6 CSMD3 SVIL KLHL25 AGBL4 FXR1 HP1BP3 RASGEF1B TSPAN18 TNRC6A MYT1L UACA RND3 ST6GALNAC3 LDB2 IGF2BP3 FUT8 NMNAT3 APBA1 KCNMA1 ACSS1 CERS6 FDPS ATP2B4 SAMD5 IMMP2L DDAH1 MID1 SCARB2 ENPP2 ADGRV1 LRP4 ABAT PCCA STK39 NRP1 ID2 PTPRO AFDN KIF13A DLL1 RYR2 PELI1 FGD6 PPP6R3 RPL13 LRTM1 RUNX1T1 SRRM4 ERBIN SLC6A9 CBLB ATAD2 TLN2 TLE1 LUZP2 KIF26B WNT7B FOXN2 PACS1 ZGRF1 SLC35F4 GRIA1 NAV3 NEXMIF KAT6B TARBP1 DEPDC1B RIT2 ARNT2 TRPM7 TLE4 EBF3 LARP1B ORC6 AFF2 GNAT3 FNDC3B PI4KA QKI NPTX2 CELF4 CNTN3 PCDH15 GPR137C TM9SF2 LRP1B PARG MAPT PBX3 PHACTR2 ZNF438 SRGAP3 ADCY9 LIMD1 ENO1 SPRED1 ONECUT2 CNTLN HSPH1 ADAMTS18 CACNG3 NKD1 EXOC4 UTRN CHD3 MOK TCF7L1 POU3F2 GRM7 ANKS1B ZIC4 NRXN3 TENM4 SLCO3A1 BCAR3 SLC4A8 DPYD KIF7 PTGES3 CDYL PCBP3 NADK2 RAP1GAP2 DOK5 PAX6 VPS13C RIMS1 STOX2 IDI1 EIF3E INSYN2B FRMPD1 RPGR PBX4 PCNX2 GRM1 GOLIM4 PTPRK EVI5 BRINP3 SGSM1 TMTC2 SYT1 DUSP16 AFF3 MCTP1 CTIF ZNF518A EBF2 FANCD2 THSD7A CBFA2T2 KIFC1 CTNNB1 USP25 DYRK1A SPATS2L MAP3K4 ROBO1 KIF2C SORCS1 HIVEP3 EFNB2 RGS20 GLI3 GLIS3 GALNT14 GHR NEIL3 MAGI3 TFDP2 DIAPH2 TNRC6C FAM110B NELL2 TAFA1 TSHZ2 MAST2 KIF4A SEMA3C ITPKB TIAM1 SPON1 PAX5 PDLIM5 PEA15 GDPD1 CSMD1 MEGF6 NUCKS1 LDLRAD4 NLGN1 FOXP1 VOPP1 ZNF704 SLC24A3 ADD3 GAD2 PRIM2 TET1 VGLL4 MAP7 FGF12 FANCL ZFHX4 CENPF TTC3 SCD5 KCNT2 SSBP3 RANBP17 ZBTB18 GPC5 PDGFD PPM1E NPAS3 GRM3 PDE1A BARD1 CHMP2B WRN RERG ATP8A2 ERI3 PAX7 SLC24A4 CFAP44 PGK1 CDHR3 NRCAM ANKRD11 HECW1 SNCAIP DLL3 RERGL FSTL5 WAC PKIA EFR3B KCTD16 ST8SIA2 FKBP10 PAG1 NECTIN3 SYNE2 JUND TOX CMSS1 FREM1 NXPH1 ABTB3 RNF220 CACHD1 KIDINS220 SGCD REST PPM1L LRIG1 STK3 RTTN SSTR2 KLHL29 PLPPR1 NNAT DMD WNK2 PRKCE RIC1 ARHGAP26 CAMTA1 NLGN4X SLC24A2 JARID2 RB1 TPX2 ZBTB38 HS6ST1 XPO4 CBFA2T3 CEP128 ASTN1 ZNF521 LRBA GRIN1 CKAP5 CDH22 CDON GPM6B KCNN3 SOX11 MDFIC H1-0 GOLM1 DGKB PEG10 BZW2 LGR4 THRB ROBO2 MICAL3 NKAIN1 DLG2 CALM1 CDC42EP4 MBNL1 PTBP3 FARS2 NXN HIP1 ERBB4 BICC1 MAN2A1 ELAPOR2 PARD3 ADGRB1 PRICKLE2 SLC22A23 ZFHX3 KIAA1958 PRELID2 PTPRJ PAK3 ASAP1 VPS13A KIRREL3 PDSS2 EBPL ESYT2 RBFOX2 RARB TCF3 PPIP5K2 SOBP DCLK1 GUCY1A2 KAT2B DNAJB6 PDE8A GALNTL6 PLEKHA6 PSMG4 KCNH7 TAGLN3 NTM LDLR SGMS1 CDK19 CHAF1A IVNS1ABP SCN2A FHOD3 GRIN2B CMIP HIVEP2 RPS19 USP13 ELAVL2 CADM2 LIFR NHSL1 TMEM168 SHTN1 FRMD4B FGF2 CADPS CTNND2 CUX2 JAM3 SAT1 ZRANB3 ALCAM PTPRN2 SPATA6 TAF4B PRKDC PHLPP2 PAM CACNA2D1 AP1S2 SPTLC2 ARFGEF3 TFAP2A FRMD5 CHST8 KHDRBS2 H1-2 SLC25A13 UPF3A PPP1R13B TCF12 CCDC14 MTUS1 DLG1 MEST ASAP2 FLRT2 PTPRZ1 LRRC7 KLHL35 R3HDM1 NOTCH3 JAZF1 ACMSD SPICE1 CHRM3 BOC ZIC5 TRMT9B SHC3 LTBP1 NFIB ERC1 ADK RABGAP1 SKIL H4C3 RTN4 DENND5A ZNF69 FAM149A ARL4C ADAMTS12 NRXN2 PLAG1 SMC1A TBCD MAP2K6 NT5DC1 DPYSL2 UNC5C GALNT7 ARHGAP11A KNL1 NRG2 CHST11 CRB2 DOCK4 ZNF385B ARHGEF12 EPB41L1 GPC6 CACNA1A MKLN1 STAG1 CYP26A1 EML1 GAD1 PID1 ASPM PDK1 ZNF609 PDE4DIP AKAP9 ADARB2 ESRRG ALK DSCAM PCLO MYEF2 KCNB2 NSG2 HNRNPU MTCL1 CRISPLD1 LAMA1 CDC25C KANSL1 CCSER1 ARK2C MT-CO1 DTL CCND1 DPP10 RHEB ADAMTSL1 GLCCI1 ZNF823 NCAPG2 TIAM2 PON2 RGS16 REV3L FNDC5 SLIT3 NDST4 CDC73 CRYBG3 TMEM132D JAG1 ZFP36L1 SLIT2 SPOCK3 FAT1 GFRA1 SLC1A2 BLM FGFR1 CCDC88C ZSWIM7 RALGPS1 AASS CRB1 PLCB4 TTYH1 ENTREP2 ELFN1 HIP1R SOX14 CNTN1 SLF1 RAPGEF2 CLIP2 NEO1 GRIA4 ECT2 ELAVL3 SLC4A10 PDE9A RND2 TMPO CENPK BTG1 DOK6 KIF11 PAK5 ESRRB IQCB1 GAS2L3 WNT3A CDH18 WDPCP MASP1 BMP5 ASXL3 HIBCH ARID1B NEDD4 DCDC2 POU6F2 OPHN1 NTN1 CKAP2 LRPPRC BRIP1 MYCBP2 MAP4 AGO1 KNTC1 ANK3 NAV2 ASIC2 INTU PLCL1 NDNF GRID1 ACAP3 PGM2L1 PIK3C2B CDH2 MRC2 CUX1 ATP8A1 GRIA2 SNRPN GRIK1 RREB1 PLXNA2 NF1 SMOC1 PDE4D ALDH7A1 DNAH14 YAP1 RTN1 ACSL3 RNF152 QTMAN VEPH1 AKAP12 PDE3A DENND1B SUCLG2 HS3ST4 ARHGEF11 ASIC1 SIPA1L2 TMEM181 DYNC2I1 GPRIN3 ANP32E RBL1 EFNA5 GALNT13 IGF2BP1 CRADD KPNA2 HMGXB4 GFRA2 RFX3 DIRAS2 OSBPL6 POU2F2 STIL CHL1 ADAMTS7 SDK1 SH3KBP1 BAIAP2 GALNT16 IFT88 PDZRN4 GAREM1 MYO1D EFCC1 LIMCH1 OTUD7B CD47 FAT4 AFAP1 TSC22D1 RPS6KA2 MTSS1 UBE2QL1 INSM1 TNFRSF19 LNPK CECR2 BCAN SHISA9 ADAMTS6 NTRK2 EPHA4 NKAIN3 APBB2 SYNE1 MPHOSPH9 KLHL1 EPB41L4B ROBO3 TPST1 ATXN7L1 ROR1 MFNG CNTFR IL1RAPL1 GSE1 SH3GL3 NIN BTG3 PRKD3 INVS ZXDC SIMC1 KIAA0319L TMTC1 LRRTM3 RGS3 CALD1 CACNB2 CADPS2 RIPOR2 GRAMD1B ACTG1 PTK2 SCFD1 TTYH3 WNT3 PCSK2 CTDSPL2 BCL7A GPM6A PRKN NUP107 NCKAP1 RFC3 SMC2 LHX2 TET2 AK4 C12orf75 PHKB SHISA6 BCKDHB G2E3 RAPGEF5 ATP11B HELLS DYNC1I2 ERC2 NTNG2 SLC35F1 ANOS1 UCHL1 IQGAP2 CGGBP1 INCENP TBL1X MKI67 IGFBPL1 DPP6 CDC25B FADS2 AUTS2 ZMAT4 XKR4 NCOA1 PRKAR2B DNAAF9 ZCCHC7 LRP5 BCL2 TNPO1 SOX4 RALGAPA2 EML6 XPO1 GPC4 SCRT1 PTPN14 ITGB8 SYNDIG1 DNER ZNF654 SFMBT2 TMEM132B SORBS2 KAT6A FERMT2 PRDM16 HS6ST3 TBC1D1 HEY2 RAB31 ADGRA3 TPD52 ASTN2 HSPA1A ME3 BBX CNTNAP5 USP45 XKR6 APBA2 NKTR TEX9 ID1 EZH2 NCAPD3 CDK6 COG5 PRMT8 PLCH1 UNC5D FOXP2 SVOP CA8 KIF15 PAX3 TBL1XR1 CASZ1 PKDCC COL11A1 CENPE PLEKHG4B CCNB1 RTKN2 TNIK NCOR2 CNTN6 BMPR1B RPL10 RNF180 DTNB GRIK2 CHD6 ADAMTS17 MAP3K20 IGF2BP2 ZHX2 WASF2 PCSK5 SLAIN1 TCF4 MSX2 SLC44A5 TMEM108 LHX9 FER STK24 NUP93 E2F5 GALNT18 CDCA2 GAB1 ZNF827 COMMD10 SNX9 WNT5B URI1 ADGRL3 PCDH11X TRERF1 FOXK1 VGLL3 SCML1 PRDM13 PALLD CORO2B MAMLD1 EPHA5 ATAD5 RIN2 PPP1R9A PTPRD SLC39A11 TOX3 EDNRB GALNT2 GPATCH2L RGMA HYCC1 AFF1 FJX1 KLHL32 ELP4 WDR35 CNKSR2 CDK5RAP2 CBX4 NUSAP1 USP53 MELK TMEM131L CCN2 PLEKHA5 ANKH SCLT1 RSRC1 LIPG SOX13 ADGRA1 RHBDL3 NOTCH1 KIAA1217 NEDD4L VSTM2A NTN4 TRIM9 SLC38A2 SQLE NES FANCI DENND11 PUM1 CEP43 HMGB1 NRN1 MGST1 CBL BUB1 WNT9A ZDHHC21 IFT74 FUS ZEB2 PIAS1 TOM1L2 MLC1 LSS RAB11FIP3 ADCY1 DCC TAFA2 ZIC2 SLC1A1 DIPK2A ZNF804A CCDC88A PTMA EPHA3 SCAMP1 KIFAP3 TIMP3 GRIK4 KCNAB1 VPS54 ADGRB3 LAMC1 DBF4 ARID5B HIBADH PKP4 ARHGAP21 HMGN3 SRGAP1 ANXA2 PLAGL1 SCN8A ZNF33B NOS1AP ZNF536 AOPEP SORCS2 HMGA2 MFHAS1 GABRB2 ATG10 KCND2 MEF2C MXI1 RNF150 NOVA2 MAP2K5 KAZN LINGO2 EYA2 RNF216 ELAVL4 SH3BP4 ANKRD29 RELN HES1 CTNNA1 UNC13A TACC2 MAP3K13 ERCC6L2 ARHGAP32 WWC1 RIMBP2 TNIP1 NUF2 ZIC1 IGSF11 WDR1 GNG4 GLRA3 KIF5C AHCYL2 SMC4 FGF13 FRMD3 TEAD1 GNAL PDLIM3 UST EPHB1 DENND1A BAZ2B DCLK2 CNR1 SREBF2 ZNF804B TTC28 PLEKHA1 TJP1 GREB1L TLK1 CDC14B MAGI1 EPHB2 NSD2 PRAG1 SEMA6D BMAL2 EVL H2AC6 NBPF19 RFTN2 GABRG3 DACH2 PTPRA GLYATL2 BARHL1 KCND3 PLXNA4 DNAJB1 IGF2R SH3BGRL DENND2B CAMK1D GNG12 LRRC3B BNC2 MTA3 SH3RF1 TRIM36 YES1 DSCAML1 PRKCB XPR1 ZC3H12C RACGAP1 MIDN CFAP54 WWC2 CLIP1 ZMAT1 ATP2C2 IRX2 ADCYAP1 RBMS3 STARD9 NKAIN2 CNPY1 CCNY PSD3 CNN3 KLF7 FGF14 SF1 RMDN2 WSCD1 DPH6 PCSK1N PCP4 OPCML GRM5 PTPN4 VCAN SEMA5B GRIN2A STMN2 CDK5RAP3 ANLN NOVA1 RFX4 TUBA1B HSPD1 LYPD1 BEND7 AJAP1 TCERG1L GARNL3 SND1 TCF7L2 ATF7IP CFAP92 PTPRS RCOR2 TRPS1 SNX25 ANKRD6 MAN1C1 TBC1D16 TTK HIF3A FMNL2 PHLPP1 TMEM163 SLIT1 P4HA1 ETV6 SMO BICD1 PHACTR1 LHFPL3 PRKAA2 FUT9 ANTXR2 NUMB PPP2R3A RIC3 OSBPL1A NR2F2 MYO5A ABCA1 CDH20 ZNF385D ABLIM1 PTPRT SPIRE1 KCTD8 VIM RALYL DST CELF5 CBFB IGFBP2 NSMCE2 CACNB4 GABBR2 HNRNPA2B1 RFX2 PLOD2 PALMD PRKG1 SMOC2 RBFOX1 TRAM2 SULF1 PLPP3 FANCA CENPC PTPRG CCNC NHLH1 NDST3 CDH11 SHANK2 TUBB2B GABRB3 POU3F3 HERC4 SETBP1 SLC25A37 RAD51AP1 TICRR PRKAG2 PCDH10 NEGR1 EXOC6 CADM1 ANAPC16 DISP3 CCDC138 EPB41L4A KLF12 ATP9A EEPD1 EPB41L2 EEF1A1 DDX11 MARCKS CSRNP3 SNAP25 PCDH9 UNCX POU3F1 NOTCH2 PLCB1 WDR49 MLLT10 CDK14 TNRC18 NMNAT2 PLEKHG1 MSI1 SFRP1 PROM1 LSAMP TOP2A RORB CDIN1 HDAC4 STXBP1 TAFA5 DENND2A AP3B1 PTCHD4 ZFP36L2 PLXDC2 NTRK3 DLGAP2 CNTNAP3B ULK4 TRAK1 TMEM65 ENC1 LMO1 STARD13 TSHZ3 CTTNBP2 RASSF8 TMEM67 ATXN10 MAST4 DNAJC1 NEFL ADGRG1 PDE1B EGLN3 RORA SORL1 PPFIBP1 GLDC RPL6 NPHS1 RBFOX3 NETO1 LPP ONECUT1 DNM1 KCNIP1 CDC42BPA TP53I11 TAF1D RSPO2 CNTN4 CLVS1 CALN1 SHROOM3 C21orf58 PCGF5 CDH12 IFT122 VRK1 LMO4 CLSTN2 GRID2 RYR3 RAI14 SEMA3A SERTAD4 NCKAP5 MCC RIF1 NFASC KCNN1 GTF2IRD1 HMGCS1 ST6GALNAC5 FGFBP3 HUNK TMEM117 MSX1 FBXL2 SRBD1 FAT3 SCN3A IARS1 MAP4K4 CARMIL1 SLITRK5 EXT1 CSTPP1 CNTNAP2 FRYL GREM2 HSPA1B SCAPER TANC1 UBE2E3 DERA CXCR4 TMEM131 SLC8A3 SPOCK1 LARGE1 SLC2A13 WIPF2 GPCPD1 IL7 SESN3 TAF15 ANKFN1 FDFT1 SOX5 SOX9 RERE SH3PXD2B SNTG1 COL4A5 ANKRD44 CELSR1 PKNOX2 NEK6 EN2 CCND2 SORCS3 FBN2 ANO4 KIF20B SLC8A1 SKOR2 RBMX REEP1 HES4 ARHGEF26 ARGLU1 KNOP1 CSMD2 CASK ELMO1 RSPO1 PGM5 CAMKMT PRRC2C ANKRD36C GPSM2 MECOM TNS1 HMGCR FRAS1 ZNF462 STAG2 DRAXIN NFIX THSD7B SYP G3BP1 TOX2 SMCHD1 CACNA1D KIF18A TRABD2B AKT3 LRMDA RIMS2 HDAC9 TANC2 CEP135 CEP162 PDS5B EPHA7 PITPNC1 CCDC200 DOCK1 ID3 LDHA NCAPD2 SIPA1L1 LAMA4 NCAM1 CRLF3 THSD4 GULP1 ZNF638 AGBL1 PALS1 KMT2E KLHL13 HECW2 GRM8 TUBA1A SH3D19 MCAM CHD2 CHD5 GNAO1 H3-3B PREX2 JAM2 UNC13C FGFR2 GRIA3 SEMA3D SCN3B DAB1 MN1 KIAA1549L CAMK4 SLC36A4 RBMS1 PTAR1 PLEKHA7 RNF38 OLIG3 LMO3 DIAPH3 OSBP2 PATJ KIF21A TMEM232 TDRD3 CTNNA2 PAWR RUNDC3B WWTR1 ARL4A BTBD9 SYT9 EML5 RIMS3 TNRC6B GOLGA4 RBM25 VAT1L MND1 MSRA SMS USP3 BMP7 NIPBL PLP1 CYP46A1 IQCJ-SCHIP1 TTN PREX1 CACNA2D3 SPC25 CCDC85A COL27A1 MTUS2 SLC35F3 RPS2 MYO10 NOX4 KCNJ6 SLCO5A1 MEGF10 ARID2 FSTL1 LFNG RAPH1 TACC3 ENOSF1 TRIM2 CD82 CD2AP GRK3 CCDC150 GPI TUBGCP3
